Paper: PMC12872485
Gene lists read by software from the paper's tables and supplementary files (Rummagene). Names were converted to human gene symbols, whatever the organism studied; row order is not kept.

Column: froh-07-1763715.nxml-Table_5-Sample
Genes (6): ATP5PF, F2, F3, F5, F7, F8
